Paper: PMC6091030
Gene lists read by software from the paper's tables and supplementary files (Rummagene). Names were converted to human gene symbols, whatever the organism studied; row order is not kept.

Column: 12958_2018_392_MOESM4_ESM.xlsx-r-target-mRNA; 12958_2018_392_MOESM4_ESM.xlsx-r-GeneSymbol
Caption: function as competing endogenous RNAs [33] by mopping up miRNAs, thereby regulating their function [3**4**]  The potential target mRNAs of putative miRNAs with MREs in PWRN2. (XLSX 97 kb)
Genes (76): CLP1, LCE1A, DUSP8, FHL2, RCAN3, SH3KBP1, HAGH, RAD23A, CAPN7, MCF2L, WWC3, VWA1, TAPBP, AMOTL1, FTH1, ZNF346, NOS1AP, TSPEAR, ZNF2, FBRSL1, SEMA6B, RPL32, PHF20L1, CPS1, LRRC23, USB1, RELT, RGS4, NHS, NANOS2, SNX22, NDRG1, UPF2, TRMT44, PARD3, FCHSD2, POF1B, NIP7, THEMIS2, ZSCAN32, LRRC1, NUB1, ACVR1, FMNL1, CCNG2, ADAMDEC1, HIF3A, DNAI4, VSIG10, EPHA4, MLF1, GPR132, CCDC144A, CCDC6, ADAM11, MYO5C, FAM131C, MAP3K9, TMEM109, CACTIN, TMEM120B, BNIPL, TMEM234, ZNF654, TMEM201, MARVELD2, DZIP1L, RAB3A, ERGIC1, HIF1A, DZIP3, ARL15, ZNF547, PLEKHG2, CD72, GPI

Column: 12958_2018_Article_392.nxml--Up-regulated_mRNAs
Caption: top 20 up and down-regulated lncRNAs and mRNAs are listed in Tables 3 and **4**  The top 20 up-regulated and down-regulated mRNAs in KGN/shPWRN2 cellsGeneSymbolFTH1FAM154AMOP-1MARVELD2RPL19CCNG2TMEM120BSNX22RGS4FBRSL1MB21D1ND4FMNL1NHSSEMA6BRPL32TLE6GRIP2LOC100287036RPS2
Genes (18): ZSCAN32, CEP70, NOS1AP, CCDC102B, TMEM234, NIP7, NUB1, EPHA4, SYNGR4, CACTIN, HIF3A, GPI, PHIP, MT-ND3, CCDC6, ADAM11, MLF1, VWA1

Column: 12958_2018_Article_392.nxml--Unnamed_3
Genes (18): TMEM120B, SEMA6B, FMNL1, FBRSL1, MT-ND4, SAXO1, MARVELD2, RGS4, CCNG2, SNX22, RPL32, RPS2, FTH1, NHS, CGAS, RPL19, GRIP2, TLE6
